Source: Rummagene, which extracts columns of genes from supplementary tables. Genes are given as human symbols even where the study used another organism, and not in the table's order.

Genes (7): CCR4, CCR7, CD4, CD7, CD8A, DPP4, IL7R
Column: CAM4-6-298-s001.docx-0-Marker
Caption: Table S1. Fluorochrome‐labeled antibody used. Data S1. Method. Figure S1. Vectorette assay. Vectorette assay showing multiple small clones with no dominant band (A), dominant band (B), and dominant band on polyclonal background (c), respectively. All samples tested in triplicates. Figure S2. Gating strategy for CD4+ T cells  Click here for additional data file

Paper: PMC5269699
